Paper: PMC11956767
Source: Rummagene, which extracts columns of genes from supplementary tables. Genes are given as human symbols even where the study used another organism, and not in the table's order.

Column: peerj-13-19198-s004.xlsx-Sheet1-Unnamed_0
Genes (16): ESRRB, TFAM, SOX2, DDIT3, BAX, BCL2, SIRT1, SOD2, NANOG, ATF4, ATF6, HSPA5, UCHL1, ATG5, EFS, MAP1LC3B
